Paper: PMC12210014
Source: Rummagene, which extracts columns of genes from supplementary tables. Genes are given as human symbols even where the study used another organism, and not in the table's order.

Column: mjae061_supplemental_file.pdf-0-Downstream
Genes (8): CRYBB1 DARS2 FKBPL MN1 MTARC2 PRSS38 SMTN WNT9A
